Paper: PMC13584470
Source: Rummagene, which extracts columns of genes from supplementary tables. Genes are given as human symbols even where the study used another organism, and not in the table's order.

Column: 12885_2026_16397_MOESM1_ESM.xlsx-Tables_S1-Tables_S1_Folate_metabolism_related_genes_FMRGs
Genes (371): AASDHPPT, ABCA1, ABCB1, ABCC4, ABO, ACHE, ACTB, ADAM17, ADH1B, ADH5, ADPRH, ADSL, AFP, AHCY, AKAP9, AKR1A1, ALB, ALDH1A2, ALDH1L1, ALDH1L2, ALDH2, ALDH9A1, ALX1, ALX3, ALX4, AMBRA1, AMD1, AMN, AMT, ANKRD6, AOX1, APOA5, APOE, ARG2, ARL13B, ATIC, ATM, BAG6, BCHE, BCKDK, BCO1, BDNF, BHMT, BHMT2, BMP4, BRCA1, BRCA2, C2CD3, CAMKK1, CARTPT, CASP3, CBS, CCK, CCL2, CD320, CD36, CD55, CDH1, CDH13, CDKN2A, CDX2, CECR2, CELSR1, CELSR2, CELSR3, CERS6, CETP, CGB7, CHDH, CHEK2, CHKA, CHRD, CITED2, COMT, COQ3, CRABP1, CRABP2, CRP, CSN1S1, CST3, CTH, CTNNB1, CTPS2, CUBN, CXCL8, CYP1A1, CYP26A1, CYP26B1, CYP26C1, CYP2A6, CYP2C19, CYP2C9, CYP2D6, CYP2E1, DAAM1, DACT1, DACT2, DDC, DHFR, DHFR2, DHPS, DLC1, DNMT1, DNMT3A, DNMT3B, DNMT3L, DPYD, DRD4, DROSHA, DVL1, DVL2, DVL3, ELK1, EN2, EPHX1, EPO, EPRS1, ERBB2, ERCC1, ERCC2, ERCC3, ERCC4, ERCC5, ETFA, FAS, FASLG, FDXR, FGF2, FGF8, FKBP8, FOLH1, FOLR1, FOLR2, FOLR3, FOXD3, FPGS, FRA10AC1, FTCD, FTH1, FUT2, FUZ, FZD3, FZD6, FZD9, GADD45A, GAMT, GAPDH, GART, GATA1, GCM1, GCSH, GDF6, GFAP, GGH, GGT1, GHRL, GLDC, GLI1, GLI2, GLI3, GNMT, GPR161, GRHL1, GRHL2, GRHL3, GSTM1, GSTP1, GSTT1, H2AC18, H3-7, HES7, HLA-DQA1, HLA-DQB1, HNRNPH2, HOXB1, HTT, ICMT, IFT88, IGF2, IL10, IL1B, IL1RN, INS, INVS, IRF6, ISL1, ITGB1, ITPK1, ITPR1, IZUMO1R, JUN, KMT5B, KRAS, KTI12, LACTB, LIAS, LIG4, LMBRD1, LRP2, LRP5, LRP6, MAPK1, MAPK3, MAPK9, MARCKS, MARCKSL1, MAT1A, MAT2A, MAT2B, MDM2, ME1, MESP2, MGMT, MLH1, MLYCD, MMAA, MMUT, MNX1, MSH3, MSX1, MSX2, MTHFD1, MTHFD1L, MTHFD2, MTHFD2L, MTHFR, MTHFS, MTR, MTRR, MYEOV, NAGS, NAP1L2, NAT1, NAT2, NCOA3, NES, NF1, NFKB1, NFKB2, NGF, NNMT, NOG, NOS1, NOS2, NOS3, NOTCH1, NPY, NQO1, NQO2, NR2E3, NRF1, OGG1, OTUD5, OTX2, PAPPA, PARD3, PAX1, PAX2, PAX3, PAX6, PAX7, PCBP1, PCMT1, PCSK9, PCYT1A, PDGFRA, PEMT, PHGDH, PLEKHB1, PLK1, PNPLA8, POLG, PON1, PORCN, PRICKLE1, PRICKLE2, PRKCA, PRKN, PRMT1, PRMT2, PRSS8, PTCH1, PTGDS, PTK7, PTS, QDPR, RAB23, RAD51, RAD54L, RAD9B, RASSF1, RELA, RELN, RFC1, RFX1, RNMT, RRM2, RUNX3, SARDH, SCRIB, SEC24B, SELENOH, SERPINA3, SHH, SHMT1, SHMT2, SHROOM3, SIRT4, SIX3, SLC19A1, SLC19A2, SLC25A32, SLC46A1, SLC6A19, SOD2, SOX10, SOX2, SOX3, SOX9, SPTBN1, ST20-MTHFS, SUFU, TAGLN2, TBX1, TBX6, TBXT, TCN1, TCN2, TFAP2A, TGFB1, TGFBR1, TIMP3, TMEM67, TP53, TP53BP1, TP73, TPMT, TRDMT1, TRPM6, TTC21B, TULP3, TYMP, TYMS, UBE2D2, UCP2, UGT1A1, UMPS, UROC1, VANGL1, VANGL2, VDR, VEGFA, VIM, WNT1, WNT11, WNT3A, WNT4, WNT5A, WNT7A, XK, XPA, XPC, XRCC1, XRCC2, XRCC3, ZBTB25, ZIC1, ZIC2, ZIC3, ZIC5, ZNF699

Column: 12885_2026_16397_MOESM2_ESM.xlsx-Tables_S2-Tables_S2_Folate_metabolism_related_differentially_expressed_genes
Genes (1948): ABAT, ABCA1, ABCA4, ABCA8, ABCB1, ABCC3, ABCG1, ABHD17C, ABI3, ABLIM1, ABLIM3, ABO, ABTB2, ABTB3, ACAA1, ACADM, ACADSB, ACAN, ACAT1, ACKR3, ACLY, ACOT11, ACOT12, ACOX2, ACP3, ACSF2, ACSL1, ACSL4, ACSM3, ACTG2, ACTRT3, ADA, ADAMDEC1, ADAMTS10, ADAMTS15, ADAMTS16, ADAMTS2, ADAMTS4, ADAMTSL2, ADAP2, ADGRA2, ADGRE5, ADGRF1, ADGRF3, ADH1B, ADH1C, ADH6, ADK, ADM, ADORA3, ADRA2C, ADSS1, ADTRP, AEN, AFAP1L1, AFAP1L2, AFM, AGER, AGMAT, AGR2, AGT, AGXT, AHCYL2, AHNAK2, AIF1, AIF1L, AK3, AKAP3, AKIRIN1, AKNA, AKR7A3, ALAD, ALAS1, ALB, ALDH1A2, ALDH1B1, ALDH1L1, ALDH4A1, ALDH5A1, ALDH6A1, ALDH8A1, ALDOB, ALDOC, ALKAL2, ALOX5, ALPK2, ALS2CL, ALX1, AMBP, AMFR, AMPH, ANG, ANGPT2, ANGPTL1, ANGPTL2, ANGPTL3, ANGPTL4, ANK2, ANK3, ANKRD2, ANKRD9, ANKZF1, ANO1, ANO4, ANO5, ANXA1, ANXA13, ANXA3, ANXA4, ANXA9, AOAH, AOC1, AOX1, AP1M2, APBB1IP, APCDD1L, APEH, APLN, APLNR, APLP2, APOBEC3C, APOBEC3G, APOBR, APOC1, APOC3, APOD, APOH, APOL1, APOL2, APOLD1, APOO, APP, AQP1, AQP2, AQP3, AQP6, AREL1, ARG2, ARHGAP24, ARHGAP25, ARHGAP30, ARHGAP42, ARHGAP45, ARHGAP9, ARHGDIB, ARHGEF6, ARID5A, ARL4C, ARL4D, ARMH4, ARNT2, ARRB2, ARRDC2, ASAP2, ASAP3, ASB15, ASF1B, ASPDH, ASPHD1, ASPNAT, ASS1, ATF3, ATG16L2, ATP11A, ATP12A, ATP1A1, ATP1B1, ATP5F1A, ATP5F1B, ATP5MC3, ATP6V0A4, ATP6V0D2, ATP6V0E2, ATP6V1A, ATP6V1C2, ATP6V1G3, ATP6V1H, ATP8B1, ATP9A, AUH, AVPR1B, AVPR2, AXL, AZGP1, B4GALNT2, B4GALNT3, BAG1, BAIAP2L2, BARX2, BATF, BAX, BBC3, BCAM, BCKDHB, BCL2A1, BCL2L10, BCL6B, BDH1, BDKRB2, BEX1, BEX2, BEX3, BEX4, BEX5, BHLHE41, BICDL1, BIN2, BIRC3, BIRC5, BIRC7, BLNK, BMP1, BMP6, BMP7, BMPR1B, BNIP3, BPHL, BSND, BSPRY, BST2, BTBD16, BTBD19, BTC, BTG2, BTK, BTN3A1, BTN3A2, BTN3A3, BTNL9, C14orf132, C16orf89, C1QA, C1QB, C1QC, C1QL1, C1QL4, C1QTNF6, C1orf116, C1orf162, C1orf210, C1orf226, C2, C2orf15, C3, C3AR1, C3orf52, C3orf85, C4A, C4B, C5AR1, C5orf46, C7, CA10, CA2, CA4, CA8, CA9, CAB39L, CADM1, CADM4, CADPS2, CALB1, CALCA, CAPN12, CAPN5, CAPN6, CAPS, CARD11, CARD16, CARMIL1, CASP1, CASP4, CASR, CAT, CAV1, CAV2, CAVIN3, CBLC, CBR1, CCBE1, CCDC160, CCDC181, CCDC186, CCDC8, CCDC85B, CCDC88B, CCL11, CCL18, CCL20, CCL21, CCL28, CCL4, CCL4L2, CCL5, CCN2, CCNA2, CCND1, CCND2, CCNL2, CCNP, CCR5, CD14, CD163, CD1D, CD2, CD200, CD247, CD248, CD27, CD276, CD300A, CD300C, CD300LF, CD36, CD37, CD3D, CD3E, CD3G, CD4, CD40, CD44, CD48, CD5, CD52, CD53, CD6, CD7, CD70, CD72, CD74, CD82, CD84, CD86, CD8A, CD96, CDC50B, CDCA2, CDCA7L, CDH1, CDH16, CDH3, CDH4, CDH5, CDH6, CDHR1, CDHR5, CDK18, CDKL1, CDKL2, CDKN1C, CDKN2A, CDKN2B, CDKN2C, CDO1, CDS1, CDT1, CEACAM1, CEBPB, CEL, CEMIP2, CES3, CES4A, CFAP126, CFAP96, CFD, CGN, CGNL1, CGREF1, CHAC1, CHDH, CHGB, CHL1, CHP1, CHRDL1, CHST11, CHST13, CHST15, CIMAP1B, CKB, CKMT2, CLCN5, CLCNKA, CLCNKB, CLDN10, CLDN11, CLDN14, CLDN16, CLDN19, CLDN4, CLDN7, CLDN8, CLEC14A, CLEC18B, CLEC2B, CLEC2D, CLEC7A, CLIC5, CLK4, CLMB, CLMN, CLMP, CLNK, CLRN3, CLSTN2, CMTM3, CMTM4, CNGA1, CNKSR1, CNP, CNTN1, CNTN3, COBL, COBLL1, COL14A1, COL15A1, COL1A1, COL1A2, COL23A1, COL26A1, COL27A1, COL3A1, COL4A1, COL4A2, COL4A3, COL4A4, COL4A5, COL4A6, COL5A1, COL5A2, COL5A3, COL6A2, COL8A1, COL9A2, COLGALT1, CORO1A, CORO1C, CORO2B, COX4I2, COXFA4, COXFA4L2, CP, CPA3, CPAMD8, CPEB4, CPN2, CPVL, CR2, CRABP1, CRABP2, CRB2, CREB3L3, CRHBP, CROT, CRYL1, CSDC2, CSF1R, CSF3R, CSNK1E, CSPG4, CST7, CSTA, CTDSPL, CTF1, CTH, CTHRC1, CTNNAL1, CTSH, CTSS, CTSV, CTSW, CTSZ, CTXN3, CTXND1, CWH43, CX3CR1, CXADR, CXCL10, CXCL11, CXCL12, CXCL13, CXCL9, CXCR3, CXCR4, CXCR6, CYBA, CYBB, CYCS, CYFIP2, CYGB, CYP17A1, CYP1B1, CYP24A1, CYP26B1, CYP27B1, CYP2B6, CYP2J2, CYP39A1, CYP3A5, CYP4A11, CYP4A22, CYP4F2, CYP4F3, CYP8B1, CYRIA, CYS1, CYSTM1, CYTH4, DACH1, DAG1, DAO, DBT, DCAF11, DCDC2, DCN, DCXR, DDAH1, DDB2, DDC, DDIT4, DDN, DDX39B, DEF6, DEFB1, DEGS1, DEGS2, DEPP1, DEPTOR, DES, DGKD, DGKZ, DHRS11, DIO1, DIPK2B, DIRAS1, DIRAS2, DIRAS3, DLD, DLL4, DLX5, DMKN, DMRT2, DNAH11, DNAJC11, DNAJC6, DNASE1, DNASE1L3, DNER, DOC2A, DOCK2, DOK2, DOK3, DPEP1, DPP6, DPP9, DPT, DSP, DTX1, DUSP15, DUSP26, DUSP9, DYNLL2, DYSF, E2F1, EBF2, EBI3, ECHS1, ECRG4, EDA2R, EDN1, EEIG1, EFHD1, EFHD2, EFNA1, EGF, EGFR, EGLN3, EGR1, EHBP1L1, EHD2, EHF, EIF4EBP1, ELF3, ELF5, ELMO1, EMB, EMCN, EMILIN2, EMP3, EMX1, ENAM, ENO2, ENOX1, ENPEP, ENPP2, ENPP3, ENPP5, ENPP6, EOMES, EPB41L4B, EPB41L5, EPCAM, EPCIP, EPHA1, EPHX2, EPN3, EPO, EPS8L1, ERBB2, ERBB4, ERICH4, ERMP1, ERO1A, ERP27, ERVMER34-1, ESM1, ESRP1, ESRP2, ESRRB, ESRRG, ETNK2, ETS1, ETV7, EVC, EVI2A, EVI2B, EVL, EVPL, EXOC3L1, EXOC3L4, EXOSC5, EYA4, F11, F2RL3, F3, FA2H, FABP1, FABP5, FABP6, FABP7, FAM107A, FAM151A, FAM167A, FAM169A, FAM171A1, FAM180A, FAM193B, FAM222A, FAM246C, FAM3B, FAM78A, FAM81A, FASLG, FATE1, FBLN1, FBLN5, FBP1, FBXL16, FBXO17, FBXO2, FBXO21, FCAMR, FCER1G, FCGR1A, FCGR2A, FCGR2C, FCGR3A, FCN3, FDX1, FDXR, FECH, FERMT3, FGF1, FGF9, FGFR2, FGG, FGL2, FGR, FHL1, FHOD1, FHOD3, FJX1, FKBP10, FKBP11, FLRT1, FLRT3, FLT1, FMNL1, FMO4, FMO5, FN1, FOLR1, FOLR2, FOLR3, FOS, FOXA3, FOXC1, FOXI1, FOXI2, FOXJ1, FOXJ3, FOXQ1, FPR1, FPR3, FRAS1, FREM1, FREM2, FRG2C, FRK, FRMD7, FRZB, FSCN1, FSTL1, FSTL3, FTH1, FUT3, FXYD4, FXYD5, FYB1, FYB2, FZD1, G0S2, G6PC1, GABARAPL1, GABRA2, GABRD, GABRE, GABRP, GAL3ST1, GAL3ST3, GAL3ST4, GALM, GALNT17, GALNT3, GAS1, GAS2L3, GATA2, GATA3, GATM, GBP1, GBP2, GBP5, GCAT, GCGR, GCNT4, GDF15, GDF6, GGACT, GGT6, GGTA1, GHITM, GIMAP2, GIMAP4, GIMAP7, GJA1, GJA4, GJB1, GJC1, GLB1, GLDC, GLIPR1, GLIS1, GLOD5, GLRB, GLRX5, GLTP, GM2A, GMFG, GMIP, GMPR, GNG7, GNLY, GOLGA8A, GOLM1, GOT1, GOT2, GP2, GPAT3, GPC3, GPC4, GPC5, GPD1, GPD1L, GPHN, GPM6B, GPR155, GPR15LG, GPR176, GPR183, GPR27, GPR34, GPR4, GPRC5A, GPRC5B, GPSM3, GRAMD1A, GRAMD1C, GRAMD4, GRB10, GRB14, GRB7, GRHL2, GRIK3, GRIK5, GSTM3, GSTO2, GUCA2B, GUCY1B1, GZMA, GZMB, GZMH, GZMK, GZMM, H1-0, H3C10, HACD3, HADH, HAO2, HAPLN1, HAPLN3, HAVCR1, HAVCR2, HCK, HCLS1, HEPACAM2, HES4, HEYL, HFE, HHLA2, HIBADH, HIBCH, HIF1A, HIGD1A, HIGD1B, HILPDA, HK2, HK3, HLA-A, HLA-B, HLA-DMA, HLA-DMB, HLA-DPA1, HLA-DPB1, HLA-DQA1, HLA-DQA2, HLA-DQB1, HLA-DQB2, HLA-DRA, HLA-DRB1, HLA-DRB5, HLA-F, HLA-G, HMGCS2, HMOX1, HOGA1, HOMER1, HOXA7, HOXB5, HOXB6, HOXB7, HOXB8, HOXB9, HOXD10, HOXD8, HPCAL1, HPCAL4, HPD, HPGD, HRG, HRH2, HS3ST2, HS6ST1, HS6ST2, HSD11B2, HSD3B7, HSF4, HSP90AA1, HSPA2, HSPA6, HSPA8, HSPB7, HSPB8, HTATIP2, HUNK, HYAL1, HYKK, ICAM1, IDH2, IDO1, IFFO1, IFI16, IFI27, IFI44, IFI44L, IFNGR2, IGF2BP2, IGFBP2, IGFBP3, IGFBP5, IGSF11, IGSF3, IGSF6, IKBIP, IKZF1, IKZF3, IL10RA, IL15RA, IL18BP, IL20RB, IL2RB, IL2RG, IL32, IL33R, IL4I1, IL4R, IL7R, ILDR1, INF2, INHBB, INPP5D, INPP5J, INSR, INSYN1, IPO13, IRF2BPL, IRF6, IRF7, IRS1, IRX1, IRX2, IRX3, ISG15, ISG20, ISLR, ITGA4, ITGA5, ITGAL, ITGAM, ITGAX, ITGB2, ITGB6, ITLN1, ITM2C, ITPR2, IYD, JAG2, JAK3, JCHAIN, JMY, JUP, KCNE3, KCNE4, KCNJ1, KCNJ10, KCNJ12, KCNJ13, KCNJ15, KCNJ16, KCNJ2, KCNK13, KCNK3, KCNQ1, KCTD1, KDF1, KIF13B, KISS1R, KIT, KITLG, KL, KLF5, KLHDC7A, KLHL13, KLHL14, KLHL3, KLK1, KLK6, KLK7, KLRB1, KLRG2, KNG1, KRABD3, KRT19, KRT7, KSR1, L1CAM, L2HGDH, LAD1, LAG3, LAIR1, LAMA4, LAMC2, LAPTM4B, LAPTM5, LARGE2, LARS2, LAT2, LCAT, LCN2, LCP1, LCP2, LDHA, LDHB, LDHD, LDLR, LDLRAD3, LENG8, LGALS1, LGALS12, LGALS9, LGI2, LGI4, LGR4, LHFPL2, LHX1, LILRB1, LILRB2, LILRB3, LILRB4, LIMD2, LINGO1, LIPH, LIX1, LLGL2, LMBR1L, LMNB1, LMO3, LMO7, LMX1B, LNX1, LOC102723407, LOX, LOXL2, LPAR5, LPAR6, LPCAT1, LPIN3, LPXN, LRATD2, LRBA, LRRC19, LRRC2, LRRC25, LRRC75B, LRRN2, LSP1, LST1, LTB4R, LTF, LUM, LURAP1, LY6E, LY86, LY96, LYNX1, LYPD6, LYPD6B, LYZ, LZTS1, LZTS3, MAB21L4, MACROD1, MAF, MAGI3, MAL, MAL2, MAMDC2, MAN1A1, MAN1C1, MAOA, MAP3K14, MAP3K15, MAP3K7CL, MAP4K1, MAP4K4, MAP6, MAP7D2, MAP9, MAPK4, MAPK8IP3, MARCKS, MARVELD2, MARVELD3, MASP1, MATCAP1, MATN2, MBOAT2, MCAM, MCCC1, MCCD1, MCHR1, MECOM, MEF2C, MELTF, MEST, MET, METRNL, METTL26, MFAP3L, MFAP4, MFHAS1, MFSD6L, MICAL1, MICALL2, MILR1, MIOX, MISP, MISP3, MLKL, MME, MMP11, MMP14, MMP7, MMP9, MMUT, MNDA, MOB1B, MOXD1, MPC1, MPEG1, MPP7, MPPED2, MRAP2, MRGPRF, MRO, MRPL33, MRPS6, MS4A4A, MS4A6A, MS4A7, MSC, MSI2, MSR1, MT1E, MT1F, MT1G, MT1H, MT1M, MT1X, MT3, MTCL1, MTMR10, MTMR11, MTTP, MTURN, MUC1, MUC13, MUC15, MXRA5, MYBL2, MYC, MYDGF, MYEOV, MYH10, MYH14, MYL3, MYO10, MYO15B, MYO1F, MYO1G, MYO3A, MYO3B, MYO5B, MYO6, MYO9B, MYOCOS, MYORG, MYOZ1, MZT2A, NAALADL2, NAP1L2, NAP1L3, NAPEPLD, NAPSA, NAV2, NCCRP1, NCF2, NCF4, NCKAP1L, NCOA7, NCS1, NDNF, NDRG1, NDRG2, NDUFS1, NEBL, NECTIN4, NEDD4L, NEK6, NELL1, NETO2, NFAM1, NFASC, NFKB2, NFKBID, NFKBIE, NGF, NGFR, NHLRC4, NHSL1, NHSL3, NID1, NINL, NIPAL1, NKG7, NLGN1, NLRC5, NMB, NNMT, NNT, NOL3, NOS1, NOTCH3, NOTCH4, NPDC1, NPHS1, NPHS2, NPNT, NPTX2, NPY1R, NPY5R, NR0B2, NR3C2, NR4A1, NR4A3, NRARP, NRBP2, NRK, NRP1, NRP2, NT5DC3, NTN4, NTNG1, NTRK2, NUAK2, NUDT10, NUDT4, NUPR2, NXPH2, NXPH4, OAS1, OAS2, OAT, OCLN, OGDHL, OLFM4, OLFML2A, OLFML2B, OPHN1, OR2I1, OR51E1, ORAI3, OSCAR, OSMR, OVCH2, OVOL1, OVOL2, OXCT1, OXGR1, P2RX7, P2RY1, P2RY13, P4HA1, P4HA2, P4HB, PABPC1L, PACRG, PADI2, PAG1, PAH, PAK6, PALD1, PALM, PALM3, PALS1, PANK1, PAPPA, PAPPA2, PAQR5, PAQR7, PARD3B, PARD6A, PARM1, PARVG, PAX8, PBLD, PBX1, PC, PCCA, PCCB, PCDH1, PCDH17, PCED1B, PCK1, PCK2, PCP4, PCSK1N, PCSK6, PCYT2, PDCD1, PDE1A, PDGFD, PDGFRA, PDHA1, PDHB, PDIA5, PDK1, PDLIM1, PDP2, PDZRN3, PEBP1, PECAM1, PELI2, PEPD, PFKFB2, PFKFB4, PFKM, PFKP, PFN2, PGF, PGGHG, PGM5, PHGDH, PHKA2, PHLDA3, PHYH, PHYHD1, PHYHIPL, PHYKPL, PI16, PIGR, PIK3C2G, PIK3R5, PILRA, PIP4K2C, PIP5K1B, PIPOX, PKHD1, PKIA, PLA1A, PLA2G4A, PLA2G4F, PLA2G7, PLA2R1, PLAAT2, PLAAT3, PLAT, PLAU, PLAUR, PLCB2, PLCG2, PLCL1, PLCXD3, PLD4, PLEK, PLEKHA6, PLEKHB1, PLEKHB2, PLEKHG2, PLEKHO1, PLEKHO2, PLG, PLIN2, PLK2, PLOD1, PLOD2, PLOD3, PLPP4, PLPPR1, PLS3, PLVAP, PLXDC1, PLXNB1, PLXND1, PMEPA1, PML, PNCK, PNMA2, PNMA8A, PNP, PODXL, PODXL2, POFUT4, POMGNT2, POSTN, POU5F1, PPARGC1A, PPDPFL, PPFIA4, PPL, PPM1H, PPM1K, PPP1R13L, PPP1R18, PPP1R1A, PPP1R1B, PPP1R3B, PPP1R3C, PRDM1, PRDM16, PRDX3, PRDX4, PRELP, PREX1, PREX2, PRF1, PRIMA1, PRKAR2B, PRKCA, PRKCQ, PRKD1, PRLR, PRMT6, PROC, PROCR, PRODH2, PROM1, PROM2, PROS1, PROX1, PROZ, PRPS2, PRR15, PRR15L, PRR35, PRRG1, PRRG2, PRSS22, PRSS35, PRSS8, PRUNE2, PSAT1, PSMB10, PSMB8, PSMB9, PSTPIP1, PTAFR, PTGER1, PTGER3, PTGES, PTGFR, PTGR1, PTGS2, PTH1R, PTHLH, PTP4A3, PTPN13, PTPN3, PTPRC, PTPRE, PTPRO, PTTG1, PVALB, PXDC1, PXDN, PXK, PYCARD, PYGL, QPRT, QRFPR, RAB11FIP1, RAB11FIP4, RAB25, RAB29, RAB37, RAB42, RAC2, RALBP1, RALGPS1, RALYL, RAMP1, RANBP3L, RAP1GAP, RAP1GAP2, RAPGEF3, RARRES2, RASA3, RASAL3, RASD1, RASD2, RASL11A, RASSF10, RASSF2, RASSF4, RASSF5, RASSF8, RBM47, RBP2, RBP4, RCN3, RDH10, RDH12, REEP6, REG1A, RELB, RERGL, RFLNB, RGCC, RGN, RGS1, RGS10, RGS14, RGS19, RGS5, RHBDF2, RHBG, RHCG, RHEX, RHOBTB3, RIMKLA, RIN3, RIOX2, RNASE6, RNASET2, RNF149, RNF150, RNF152, RNF212B, RPL22L1, RPRM, RPS19, RPS2, RPS6KA6, RRAD, RTP4, RUNX1, RUNX3, S100A14, S100A2, S100A6, S100A8, SAA1, SACK1B, SAMD12, SAMHD1, SAP30, SASH3, SAT2, SCAMP5, SCARA3, SCARB1, SCARF1, SCCPDH, SCD, SCD5, SCG2, SCGB1D2, SCGB2A1, SCGN, SCIN, SCN1B, SCN4B, SCNN1A, SCNN1B, SCNN1G, SCOC, SCPEP1, SCRN1, SDC1, SDC4, SDHD, SDS, SEL1L3, SELENBP1, SELP, SELPLG, SEMA3B, SEMA3F, SEMA3G, SEMA4A, SEMA5B, SEMA6A, SEMA6B, SEMA6D, SERPINA1, SERPINA4, SERPINA5, SERPINA6, SERPINB9, SERPINE1, SERPINH1, SEZ6L2, SFRP1, SFTA2, SFXN2, SFXN3, SGK2, SGPP1, SH2B3, SH2D2A, SH2D4A, SH3BP2, SH3GL2, SHISA2, SHISA3, SHMT1, SHMT2, SHROOM3, SIGLEC1, SIGLEC10, SIGLEC8, SIGLEC9, SIM1, SIM2, SIRPA, SIRPG, SIT1, SLA, SLA2, SLAMF6, SLAMF7, SLC12A1, SLC12A3, SLC13A1, SLC13A2, SLC13A3, SLC14A1, SLC14A2, SLC15A2, SLC15A3, SLC15A4, SLC16A1, SLC16A12, SLC16A3, SLC16A5, SLC16A7, SLC17A3, SLC17A4, SLC17A9, SLC19A2, SLC1A3, SLC1A4, SLC20A2, SLC22A12, SLC22A13, SLC22A6, SLC22A7, SLC22A8, SLC25A25, SLC25A30, SLC25A33, SLC25A35, SLC25A4, SLC25A5, SLC26A4, SLC26A7, SLC27A3, SLC27A4, SLC28A1, SLC29A2, SLC29A4, SLC2A1, SLC2A12, SLC2A3, SLC2A5, SLC30A2, SLC33A2, SLC34A1, SLC34A3, SLC36A2, SLC37A2, SLC38A3, SLC38A4, SLC39A14, SLC39A4, SLC43A1, SLC43A2, SLC43A3, SLC44A4, SLC47A2, SLC48A1, SLC4A1, SLC4A11, SLC4A9, SLC52A3, SLC5A1, SLC5A2, SLC5A3, SLC60A1, SLC6A19, SLC6A3, SLC6A8, SLC7A13, SLC7A8, SLC9A2, SLC9A3, SLC9A4, SLC9A9, SLCO2B1, SLFN11, SLFN13, SLIT2, SLPI, SMIM10L2B, SMIM24, SMIM32, SMIM5, SMPDL3A, SMTNL2, SNX10, SNX20, SNX33, SOD3, SORCS2, SORD, SORL1, SORT1, SOST, SOSTDC1, SOWAHA, SOWAHB, SPAG4, SPARC, SPARCL1, SPATA18, SPI1, SPINK1, SPINK13, SPN, SPNS2, SPOCK1, SPOCK2, SPON2, SPRY1, SPRY4, SPSB1, SPTBN2, SPX, SQOR, SREBF2, SRGAP3, SSC4D, SSTR5, ST14, ST3GAL4, ST6GAL1, ST8SIA4, STAB1, STAC2, STAC3, STAMBPL1, STAP1, STC2, STMN3, STRA6, STRA8, STUM, STX4, SUCLG1, SUCLG2, SUCNR1, SUSD1, SUSD4, SVEP1, SVIP, SYNE2, SYNE4, SYNGR1, SYNJ2BP, SYPL2, SYT7, TACSTD2, TAF1D, TAGAP, TAGLN3, TAP1, TAPBP, TBC1D10C, TBC1D14, TBC1D4, TBC1D9, TBX3, TBXAS1, TCEAL2, TCF21, TCIM, TCIRG1, TEK, TENM1, TENT5B, TEX11, TFAP2A, TFAP2B, TFCP2L1, TGFA, TGFB1, TGFBI, TGFBR3, TGM2, THEMIS2, THRB, THSD4, THSD7A, TIMP1, TIMP3, TIPE2, TJP3, TLCD1, TLCD3A, TLN2, TLR2, TLR3, TLR7, TM7SF2, TMC4, TMC8, TMCC1, TMEM116, TMEM125, TMEM140, TMEM164, TMEM174, TMEM176A, TMEM178A, TMEM200A, TMEM207, TMEM213, TMEM233, TMEM245, TMEM25, TMEM38A, TMEM44, TMEM45A, TMEM45B, TMEM52B, TMEM61, TMEM72, TMEM86A, TMEM91, TMEM92, TMPRSS2, TMPRSS4, TMSB10, TMT1A, TMT1B, TNFAIP2, TNFAIP3, TNFAIP6, TNFRSF10B, TNFRSF11B, TNFRSF14, TNFRSF1B, TNFRSF4, TNFSF13B, TNFSF9, TNNC1, TNNI1, TOP2A, TOX, TOX3, TPD52L1, TPSAB1, TPSB2, TPX2, TRADD, TRAM1L1, TREH, TREM2, TRIB1, TRIB3, TRIM14, TRIM2, TRIM22, TRIM9, TRNP1, TRPM2, TRPV2, TRPV6, TSPAN1, TSPAN18, TSPAN33, TSPAN4, TSPAN6, TSPAN8, TSPYL1, TSPYL4, TSPYL5, TST, TTYH3, TUBA3D, TUBAL3, TUBB2A, TUBB2B, TUBB6, TWSG1, TYMP, TYMS, TYRO3, TYROBP, TYRP1, UBE2C, UBE2L6, UCHL1, UGT3A1, UGT8, UMOD, UNC5B, UPK1B, UPP2, UQCRC1, UQCRFS1, USH1C, USP2, USP46, USP53, UST, UXS1, VAMP5, VASH1, VAT1L, VAV1, VAV3, VCAM1, VCAN, VDR, VEGFA, VEPH1, VGLL1, VIM, VMP1, VSIG4, VSIR, VTCN1, VWA1, VWA5A, VWA7, VWA8, VWCE, VWF, WAS, WDR72, WFDC2, WIPF1, WLS, WNK1, WNK4, WNT7B, WNT9B, WT1, WWC1, XPNPEP2, YBX3, ZAP70, ZDHHC2, ZHX3, ZMYND12, ZNF395, ZNF692, ZNF83, ZNRF3

Column: 12885_2026_16397_MOESM3_ESM.xlsx-Tables_S3-Tables_S3_The_intersection_between_differentially_expressed_genes_DEGs_and_folate_metabolism_related_genes_FMRGs
Genes (60): ABCA1, ABCB1, ABO, ADH1B, ALB, ALDH1A2, ALDH1L1, ALX1, AOX1, ARG2, CD36, CDH1, CDKN2A, CHDH, CRABP1, CRABP2, CTH, CYP26B1, DDC, EPO, ERBB2, FASLG, FDXR, FOLR1, FOLR2, FOLR3, FTH1, GDF6, GLDC, GRHL2, HLA-DQA1, HLA-DQB1, IRF6, MARCKS, MYEOV, NAP1L2, NFKB2, NGF, NNMT, NOS1, PAPPA, PDGFRA, PHGDH, PLEKHB1, PRKCA, PRSS8, RUNX3, SHMT1, SHMT2, SHROOM3, SLC19A2, SLC6A19, TFAP2A, TGFB1, TIMP3, TYMP, TYMS, VDR, VEGFA, VIM
